Paper: PMC7801116
Gene lists read by software from the paper's tables and supplementary files (Rummagene). Names were converted to human gene symbols, whatever the organism studied; row order is not kept.

Column: IPHB_A_1866025_SM4043.docx-0-GENE_SYMBOL
Caption: Supplemental Material  Click here for additional data file
Genes (15): BAD BCL2 BCL2L14 BIRC3 BNIP3 CARD9 CASP4 CASP9 DEDD2 HIP1 IKBKG NFKB1 PEA15 RIPK1 TNFRSF1A

Column: IPHB_A_1866025_SM4043.docx-0-GENE_SYMBOL_1
Caption: Supplemental Material  Click here for additional data file
Genes (15): BAK1 BCL2A1 BCL2L2 BNIP3L CASP1 CASP5 CFLAR DIABLO HRK NFKB2 PIDD1 PMAIP1 RIPK2 TNFRSF1B XIAP

Column: IPHB_A_1866025_SM4043.docx-0-GENE_SYMBOL_2
Caption: Supplemental Material  Click here for additional data file
Genes (14): BAX BCL2L1 BCL3 BOK CASP10 CASP6 CHUK HTRA2 IFT57 LTA NFKBIA PYCARD TBK1 TNFRSF21

Column: IPHB_A_1866025_SM4043.docx-0-GENE_SYMBOL_3
Caption: Supplemental Material  Click here for additional data file
Genes (15): BBC3 BCL2L10 BID BIRC6 CARD18 CASP14 CASP7 CRADD FADD LTB NFKBIB NOD2 REL TNF TNFRSF25

Column: IPHB_A_1866025_SM4043.docx-0-GENE_SYMBOL_4
Caption: Supplemental Material  Click here for additional data file
Genes (16): BCAP31 BCL2L11 BIK BIRC2 BIRC7 CASP2 CASP8 DAPK1 FAS IKBKB MCL1 NFKBIE NOD1 RELA TNFRSF10A TNFSF10

Column: IPHB_A_1866025_SM4043.docx-0-GENE_SYMBOL_5
Caption: Supplemental Material  Click here for additional data file
Genes (15): APAF1 BCL10 BCL2L13 CARD6 CASP3 CASP8AP2 DEDD FASLG IKBKE NAIP NFKBIZ NLRP1 RELB TNFRSF10B TRADD
